Paper: PMC8196686
Source: Rummagene, which extracts columns of genes from supplementary tables. Genes are given as human symbols even where the study used another organism, and not in the table's order.

Column: ijms-22-05436.nxml--Symbol
Caption: (e.g., chaperones and isomerases) and some of these same ERS proteins are UPR genes (**Table 2**)  ERS-containing proteins are UPR regulated genesHSPA5HSP90B1CALRP4HBPDIA3PDIA4PDIA5PDIA6HYOU1MANFCDNF
Genes (11): PDIA6, MANF, HSPA5, P4HB, HSP90B1, PDIA5, PDIA4, PDIA3, CDNF, CALR, HYOU1
